Paper: PMC12090489
Gene lists read by software from the paper's tables and supplementary files (Rummagene). Names were converted to human gene symbols, whatever the organism studied; row order is not kept.

Column: 12920_2025_Article_2147.nxml-Table_2-Assay_Name
Genes (9): FASLG, GZMH, KLRK1, MAPK1, PAK1, PRF1, RPLP0, TNFSF10, VAV1
